Paper: PMC11317610 (part 2 of 3)
Gene lists read by software from the paper's tables and supplementary files (Rummagene). Names were converted to human gene symbols, whatever the organism studied; row order is not kept.

Column: pnas.2404146121.sd02.xlsx-Sheet1-gene
Genes (482): SLC6A1, MT-ND5, PCDH18, KANK2, ADIPOQ, WASF2, FLRT2, CRH, TNFRSF1A, NPR3, ACSM5, IRF2, PTTG1IP, SPARC, BAZ2A, PCYOX1, PLA2R1, GSN, ZBTB38, OLFML3, GPR88, FAM13C, SNX6, DAAM2, SERPINH1, CALR, SAMD9L, PDGFRA, SYNPO2, PDE1A, HPS3, LIMA1, PRMT2, CANX, UBTF, PCOLCE, PRPF8, NHLRC3, MAPK10, CCDC170, FNDC1, VAMP5, CNN2, LAMB2, STAT6, RPL7L1, PCSK7, TF, ADD3, ADAR, GFRA1, SESN3, GOLGB1, COL1A1, SPATA6, NOTCH3, FMO2, FABP4, CHD9, SMARCC2, APOL6, PLIN1, SYNRG, RPS20, ADAMTS9, CD46, PDGFRB, RFC1, TMEM63A, CAVIN1, SHFL, CMTM3, PYGL, C1RL, HBB, SLC35E2B, ZNF518A, MT-CO1, NFATC4, FHOD1, NSD1, MGST3, MT-ND6, TIMP2, MGMT, PLXND1, BLTP1, TMEM64, FBN1, SCRN2, CSNK2A1, NUMA1, MXRA5, ATF7IP, GTF2IRD2, CLTC, COL14A1, MDM4, SPG7, ITGA1, TTC3, FBLIM1, PPIP5K2, H2AJ, BTN3A3, ENDOD1, BTN3A2, TMEM50A, WSB1, ZNF638, MSL1, BOD1L1, PBX1, ANPEP, PGF, PHACTR4, GPX3, MLLT6, PAPPA, ADH5, CALD1, FAM114A1, WDR86, RPS27L, RARRES2, ZCCHC24, NFE2L1, SIX1, SEC62, SRRM1, C5orf24, PSAP, ANGPT1, CPXM1, DDX17, GABPB2, LGI4, ALPL, MDFI, KITLG, TMBIM6, ABCA10, ERICH1, FAM111A, MRI1, ADD1, TUT4, ADIRF, LY6E, TCEAL4, UACA, SH3PXD2A, MLH3, TNFAIP2, ATRX, STX16, SON, PMEPA1, PURA, SVEP1, BCLAF3, TMCO1, UGP2, TLE5, MAVS, TEAD1, RHOBTB3, MBTPS1, RAI14, PLEC, CCNL2, NPC2, SLC25A45, IDH1, CTSD, DHRS3, PRH1, OFD1, C1R, FBXO9, FAM120A, EPDR1, USP48, LUC7L3, MXD4, DMD, RTL8C, KLHL24, FOXC1, ZNF322, XAF1, TMEM245, SKIC3, DIP2A, SLC5A3, LRP1, FBLN1, TRIM56, ABCD4, ZNF91, DYNC2I1, ZNF280D, CSAD, TPM1, GANAB, IRF3, TAF15, THRA, SHPRH, VEZT, HBA2, MIS18BP1, ZNF117, MPHOSPH8, MYLK, PTPN13, MAN1C1, FMO3, CXCL12, COL1A2, POGZ, TSPAN3, H3-3B, STAT2, IFNAR1, ADGRL2, SLF2, CFLAR, MT-CYB, PWWP2A, MYO1C, IFITM3, FSTL1, SORL1, TIA1, MYO18A, HBA1, MT-ATP8, NSRP1, GIGYF1, VCAN, CBX6, LAMB1, GOLGA2, SPRY1, PALLD, GCC2, LTBP2, USP33, ASPA, SELENBP1, EBF3, ABCA6, TCAF1, TXNIP, CLU, IFITM2, EXOC7, DYNC1I2, PSME1, TSC2, HERC4, NTRK2, LARP7, MT-CO3, KANSL1, RXRA, GPX8, NBR1, ZNF618, DCN, XIAP, PDIA4, CD36, DMTF1, ZKSCAN1, CEPT1, NUB1, TM9SF2, COL28A1, TCEAL8, RARRES1, NECAB1, CES1, EPHX1, LPL, ANXA6, HSP90B1, SFRP5, SERPING1, H1-10, MXRA8, CYBRD1, PLSCR4, EYA1, ANKRD36C, SCARB2, CYP4X1, RBM6, SNRNP70, ITIH5, GATAD1, HP1BP3, CIRSR, C1S, SDC3, RBM5, ATN1, HNMT, CCDC14, ECHDC2, SLFN5, ATM, HDAC7, RNF213, NDUFS1, DTWD1, ZNF292, RNPC3, SERINC3, PLEKHA2, ERV3-1, ITM2B, WLS, HSD17B4, TNS2, CTSO, ZNF106, FAM89A, AMOTL2, ANKIB1, PLAAT4, CALCOCO1, ATF6B, SLFN12, ZFP36L1, TNRC6B, LEPR, ADAM28, NCSTN, BAZ2B, RBBP4, MT-ND4L, RETREG1, SDCCAG8, KRIT1, CHL1, INTU, SIDT2, ODF2L, TNRC6C, VCAM1, CCAR1, ZNF83, LMO4, CD4, TRIM22, PLEKHS1, MT-ND2, ISLR, AKAP9, RIPOR3, BKGD, DDR2, BRD10, HLA-A, RBM43, MICOS10, MRPS6, ESM1, BCL9L, SYNE2, MAP7D3, DNMT3A, NID1, S100A8, CALCOCO2, CAT, APOB, APLP2, TRIP11, S100A11, PNISR, MT-ND3, LNPEP, CEP290, SPARCL1, SLC25A37, EID1, IGFBP2, ZBTB37, BPTF, APOL1, TMEM258, H6PD, CRTAP, SLC7A10, OSBPL1A, DDX42, XPO1, CSF1, FAM13A, MMP2, NRDC, ATP5IF1, CP, LY75-CD302, MT-ND4, NMT1, LTBP3, FZD8, TTC14, TRAM1, HACD3, NKTR, PTGDS, RSRP1, INSIG2, ALDH1A3, ZC3H13, C7, RNASEH2B, LPAR6, LGALS3BP, HGSNAT, TNFRSF19, ARHGEF10, GLG1, PNPLA2, N4BP2L2, ADCY3, EFEMP1, UBN2, ACACB, ABCA9, UPF2, TMEM37, YIPF4, SMOC1, RSF1, ZFHX4, PDIA3, CTNND1, YY1, NFIC, ANGPTL2, OGA, CAV1, SUGP2, FAT3, HP, CCN2, ABCA8, MT-CO2, YPEL3, COL3A1, PHF14, DST, GABRE, SDF4, GTF2I, TMT1A, ECM2, NSD3, MT-ND1, RABGAP1, TBC1D2B, PTX3, IK, GABBR1, SEMA6D, APOD, PLEKHH2, RSPO1, MT-ATP6, KTN1, SLC40A1, SLC44A2, TSPAN4, FKBP2, IGFBP6, CTSB

Column: pnas.2404146121.sd03.xlsx-Sheet1-gene
Genes (1074): CD44, ANK2, WWTR1, PDE8A, PAK2, MAP4K3, MAP4K4, RNF24, CLMP, SLC22A3, EML4, TGFB1, HIC1, S100A10, CAPZA2, BTBD1, PSMD14, ITPK1, KIF1B, ARMC8, IPO7, BIRC6, TSHZ2, MYOF, RAPGEF2, ARHGAP32, HNRNPH3, PER2, TUBB2A, SVIL, PTK2, ARIH1, ABI1, MPRIP, MAT2A, PPRC1, PAWR, PELI1, CAMK1D, NCOA7, TENT4A, COPS2, FST, GPR176, LDHA, SH3RF3, CMTM7, SH3GLB1, CAMSAP2, DPY19L1, RASAL2, WDFY2, ITCH, PRKCA, ITGA2, SLC3A2, SLC20A1, IGF2BP2, MTMR2, SIK2, MAP4K5, MIDN, FYN, NT5E, HIVEP3, HMGA1, VEGFA, MSN, B4GALT5, OTULIN, BLTP3B, TMEM41B, TNFRSF10B, S100A6, VCL, NRXN3, IL1R1, CRISPLD2, CMC2, PID1, SIK3, ESYT2, GPC4, DLG5, TMX4, EML1, RFLNB, CEMIP, SETD2, MAMLD1, USP47, GAB2, ME1, CBLB, BTAF1, MMD, KBTBD11, TM4SF1, HIF1A, DOT1L, PLCB1, SGMS1, BLOC1S2, GEM, EIF3M, NKAIN3, GPRC5A, GLTP, OSMR, EPS8, TBC1D10A, VAPA, WDFY1, MAPK1IP1L, UBE2E3, SRSF4, ABTB2, NPEPPS, ABHD5, DENND2C, LUZP1, AAK1, MYO1B, PSME4, ROR2, PREX1, STMP1, CEBPB, NSMAF, SPATA13, GNG5, MAP2K4, AKIRIN2, REV3L, SLC2A1, ARSJ, SRPK2, NR3C1, IDI1, TNFAIP8, NOL9, PTPN1, PSMC4, TAF4B, ZBTB43, STAG1, YES1, KDM1A, RNF138, RBM25, MFSD2A, ZFR, MYO9B, ATP9B, DENND4C, RMP64, ME3, ILKAP, PACSIN2, XRN2, SMARCC1, UIMC1, ETS2, NOTCH2, EFR3A, RASA2, PLAA, ACSL4, JMJD1C, ARHGAP21, HIPK2, RHEB, TRPS1, RFX3, BICC1, CUL1, RAPH1, USP7, ID4, CREB3L2, MSRA, RYBP, MTHFD2L, SHB, ANKRD28, PPP2R2D, PI4KB, TMEM100, EXOC6B, CPEB4, SAT1, NFKBIA, HNRNPDL, CD59, ID2, FAM241A, TUSC1, ASTN2, ADAM17, CDC37L1, MTHFD1L, AUTS2, KAT6A, RNF216, GIPR, TGFB2, TOMM5, PLAUR, KCMF1, NHS, ROCK1, BHLHE40, USP16, RUFY3, TSR1, PDLIM5, KMT2C, STAM, NUCLEOLIN, ZFC3H1, CTNNB1, EVI5, MAFF, CYRIA, ZSWIM6, EPAS1, PLOD2, UTP4, PIM3, TPBG, ATP6V0C, PSMD1, ARF6, CSNK1G3, PANX1, SRGAP1, ST3GAL1, SEC24B, EYA2, MAPK1, NDEL1, ATXN1, SAMD4A, COBLL1, TIMM23, COL6A2, ANKRD12, STK10, NECTIN2, WDFY3, SEMA3C, STK17A, IWS1, LRRFIP1, LRPPRC, SSH1, BCCIP, FAM107B, IRAK2, CORO1C, STK24, PFDN2, SPATS2L, DOCK5, SH3BP4, LATS2, COTL1, CAPRIN1, ATP1B3, KMT2E, SNTG2, UCK2, FCHSD2, ANXA2, NUP58, DDX21, DYNLL2, MCC, COPS8, CSGALNACT2, VPS53, GALNT2, ERN1, ARRDC3, CDKAL1, NBPF14, FAM171A1, ZBTB21, CHD7, IFNGR1, ATP11B, SFPQ, CSNK1A1, TRIB2, MAP2K3, DCTN4, ABI2, SCAF4, ISM1, PA2G4, UBA2, SPSB1, CHMP4B, ANKH, ANXA1, EIF1, MED27, BZW1, RTN4, MYADM, OSER1, SRSF5, LMCD1, TUBB6, RLF, PTPRK, TRAF3, VPS37B, STK39, EIF3A, GATAD2A, XYLT1, TNKS2, PGAP1, FBXO11, HERC1, AGAP1, CXCL5, ABL2, CCL2, LPGAT1, RRP12, CDC42EP4, HLA-DQB1, CHN1, AP1G1, GTF2F2, DDX24, IL33R, ZFP36L2, UAP1, XPO4, PRPF40A, PTGFR, UBTD2, SCML1, FAM110B, FN1, MTSS1, TMEM35B, AHCTF1, RAB18, WDR43, ITGB3, BCL2L1, STON2, ARID5B, CRY1, CTNNAL1, LY6K, UBE2E1, DPYSL3, ROR1, CLCF1, SLC25A5, SLC25A33, NR4A1, KALRN, ZNF654, MED13, COL6A3, G0S2, ENTPD4, RAB21, KLHL21, SERPINB9, TASOR2, ABCC1, CAB39, FNDC3B, NET1, AKIRIN1, PSMD12, XPO6, MT1X, CDK17, PPP3CC, USP6NL, SDC4, SNRPB, KIAA1217, NAA50, GADD45A, CSRNP1, AKR1C1, SLMAP, CRY2, KLF3, TDRP, MAP7D1, ADNP2, ERRFI1, TOMM34, PLEKHM2, MAPK8, HNRNPAB, TSHZ3, REPS1, CHD1, FOXC2, DNAJC2, ARSB, PRDM16, CDK14, PICALM, NRP2, ECPAS, PDGFC, DENND5A, ZNF593, USPL1, POM121, RUSC2, RAB22A, FNDC3A, CHSY1, PRP4K, NIPBL, DENND4A, PSMA6, BTG3, STT3B, CEP85L, GRB10, PITPNB, UGDH, UBL3, ZNF503, LGALS3, KPNA3, POLR1F, GABARAPL1, GTPBP4, ABHD17C, WTAP, HBEGF, FAM91A1, SREK1, SMCHD1, NKAIN2, DNAJC25, PTPRE, AHNAK, H3-3B, SH3BGRL3, GFPT2, ANKLE2, NEDD4L, ATF6, SREBF1, TNIP1, SASH1, SLC25A51, WBP11, RPS6KA3, SPHK1, ATL2, COL4A2, HK2, TNFRSF12A, METRNL, DAPK2, AKR1C2, TNPO1, IL6, ZNF608, ZNF267, SATB2, SPAG9, MACO1, TXN, PDE4D, LRRFIP2, EXT1, RIC1, PHLPP1, PDZD8, SMAD3, ABCA1, SUSD6, COL4A1, SOX9, TPST1, TBL1X, SCMH1, TAGLN2, RARA, UBE2J1, ATP10A, ACER3, ELOVL5, CMIP, SNAI2, MAP4, FER, IRS1, EIF1AX, PPP6R2, SERTAD2, NAMPT, SIAH1, DSEL, USP3, AKAP13, PPP3R1, PHC2, RAB31, DAB2, SLC7A5, TNC, EMP3, PPP3CA, BTG1, SHLD2, GPCPD1, RAB7A, AGFG1, TMEM131, NAA15, LIMS1, SPRY2, PRSS23, NOL10, UBAP1, ATP13A3, CDC14A, DUSP5, TSC22D2, EIF4H, ZNFX1, PRKCI, PLCXD1, ADGRE5, SLC24A3, SMURF1, RAB8B, TP53BP2, NOP58, S1PR3, CORO2B, ADAMTS2, POMP, HSF1, HEG1, PPFIBP1, GLDC, INPP5A, HNRNPC, TET3, ETV6, PHLDA1, UBE2H, TMEM63B, NIM1K, ZNF644, ADAMTS1, ADM, CRACR2A, HIPK1, RRAS2, MMP19, UBP1, CRADD, NFKB1, MAP1B, MT2A, PALM2AKAP2, NPM1, NFIL3, PER1, CHST11, UBE2L3, NRIP1, SDC2, LTBP1, USP36, SLC16A1, RCL1, SLC66A2, FGFR1, HIVEP2, HMOX1, MEDAG, EDNRB, BNC2, SLIT2, CRIM1, MAP2K1, LIN7A, AXL, H1-10, ZNF787, EIF3H, MT1E, SMS, ELF1, METAP2, XPR1, ELL, SGMS2, NOP16, AKAP12, UGGT2, SPIRE1, FOXO1, RANBP2, ARL4C, CFAP69, NKX3-1, UBE2N, LRRC8B, YAF2, PCNX1, CLSTN2, RELT, DNAJC1, TRIB1, SEC24D, SLC2A13, P3H2, KLF6, EIF4E, REL, PITPNC1, RBPMS, OASL, RFX8, FOXN3, ZFAND3, JARID2, SPRED1, SERPINE1, LAMA4, MAP3K5, PRRX1, PTGS2, LMNA, ARHGAP5, YTHDF3, UBE3A, PGM3, EFNB1, PCGF5, LRRC59, SDE2, KLF13, UGCG, TCF7L2, SLK, KLF9, PLIN2, TFPI, NOLC1, IER3, HOMER1, COL5A3, AHR, EAF1, SYNJ2, HSP90AB1, ZNF451, SH3GL1, IPO5, PAM, ARHGAP42, RPRD1B, FAM20C, SUB1, ETV3, SACS, TWIST1, SETBP1, DIP2C, CRIP1, SMAD7, NBPF10, MARK1, PPP1R12B, LPIN1, BRAF, ARFGEF2, CTSL, BACH1, ACSL3, RASD1, ITPRIP, NBPF26, KPNA4, TENT5A, NAA16, MAPKAPK2, ITGBL1, ANGPTL4, TLE1, ATG101, ATP2A2, COL6A1, FNIP2, ARC, TAF2, KIFC3, RFX2, PPP2CB, UBE2D3, UPP1, EIF3J, HAS2, PPP2R1B, SMC5, SENP5, KDM6A, NFATC2, MAP3K8, LHFPL2, USP24, AP3B1, NME2, EMP1, CSNK1E, RPS6KA5, EOGT, SFMBT1, BRI3, SH3RF1, FAT1, YBX1, KLF4, ZNF703, CAMTA1, TUBA1B, GLA, ELL2, FHL2, NAA25, RASSF8, CXCL8, DUSP6, MAGI1, RIOK3, ERCC1, TLE4, GSPT1, TAF9, CUL3, RNF145, TCERG1, KIF5B, ARFGAP3, ST7, THBS1, CLINT1, MCL1, CLIP1, CXCL3, TUBA1C, MED13L, DCBLD2, NAV1, IL6ST, TLE3, YBX3, TCF12, KHDRBS1, ZPR1, GNG12, TUBB4B, TRIO, SYNE1, DOCK4, BCAR1, THOC1, CYTH3, MICAL2, WRN, GABPB1, DOK5, GLUD1, CTNNA1, GPHN, TXLNG, MAPK6, HSPA5, SPRED2, NUP98, MAP3K2, NFATC1, SLC37A3, PSMD7, H1-0, SLC19A2, GPC1, AFF4, MKLN1, MYO10, CRTC3, WDR37, FRMD6, BIN3, PPARD, RAP1B, SGK1, SMIM3, PDLIM4, DBF4, PABPC4, VIM, HNRNPA0, UBE2E2, PLK3, KIF13B, PPA1, TRPM7, FAR1, CSPP1, NUMB, ITGAV, LRRC8A, PTP4A2, TRAPPC10, GLRX, BMP2, PRXL2C, JAK2, FARP2, LAMC1, ETS1, USP42, TXNRD1, SYNCRIP, NCKAP1, MFHAS1, HYCC1, PTS, GLI2, PLPP3, DCLK1, IRX3, ITGA5, HES4, C11orf96, KDM6B, BTBD9, AGO2, TBC1D23, CNOT2, SOD2, OSBPL8, OPA1, EHD1, BMPER, HSPA9, DYRK1A, CPSF6, MAML2, KRAS, PRKD3, PPP2CA, TIPARP, LOXL2, ETF1, DHX9, GLS, EWSR1, STEAP4, DNMBP, USP25, FOSL2, ZCCHC2, VMP1, SH3KBP1, RBM27, FOXP1, CDKN1A, SNN, MYC, PAN3, LMTK2, BAZ1A, BZW2, VASN, RABGEF1, COP1, SLC22A23, USP10, PPP2R2A, IRF2BP2, EIF4A1, CASK, ARL4A, USP14, ZEB1, HMGXB3, EIF3B, USP12, ACACA, MTMR3, OTUD4, NCOR1, MECP2, JUND, SESN2, JAG1, FDX1, SMG1, MIF, RBM4, SMG6, LARP6, TSC22D1, FEM1C, CCNY, PARD3, SNRPA1, ARPC5L, GALNT1, ALKAL2, LRRC1, DKC1, SLC41A2, EIF5B, TOMM20, STARD13, SNX9, CXCL2, ARHGAP6, HK1, SEPTIN9, UBR3, UBE2R2, CDK12, LDLR, RUNX1, EFHD2, PSD3, HPCAL1, OSBPL10, RPGR, BTD, ADAM12, WAPL, MYO1E, MAN2A1, GNAQ, PARM1, UBR5, JAK1, LUC7L2, CAMK2D, MEF2A, TRAK1, CERS6, THOC6, ITGB1, UBC, VDAC2, PFKFB3, FABP5, FOXO3, CDV3, UBE2D1, ILF2, ABL1, ACKR3, PEAK1, JAM3, PTGER2, TSC22D3, KDM4C, CYP51A1, KAZN, RNF149, PFKP, MRPS24, ACVR2A, GAPDH, PMP22, PPTC7, SKIL, NOTCH2NLC, RAD54L2, PTPRM, FOSL1, CARMIL1, FOXK2, DGKH, SLC4A7, GLIS3, HLA-DRB1, ACO1, CNTNAP2, MLF1, CERT1, SMURF2, SOCS2, RAB10, DHX15, ENPEP, FMNL2, PKM, DNTTIP2, RGCC, EIF5A, ACBD3, IVNS1ABP, TIMP3, TOP1, CDH11, C3orf52, PITPNA, ZEB2, SBDS, PELI2, CREB5, PTBP2, UBQLN1, POLR1C, ABCC4, LRCH1, NUP153, FAM3C, PLEKHA5, MAN1A1, SLC39A14, PRDM2, PPP1R15A, EIF5, NPC1, IFT57, LMBR1, GNA13, MACF1, IL17RE, ENTPD7, PPFIA1, CAST, GPC6, IFNGR2, GCLM, PRKCE, ASAP1, UBE2G1, ZNRF2, AMOTL1, USP15, PPARG, NXN, MYO1D, TRAF3IP2, TMED5, TRIP12, EIF1B, ZC3H3, MSC, EFNA5, DCAF13, RASA3, SRSF10, ADK, ACTN4, RAN, ZMIZ1, RAB1A, ARHGAP26, BACH2

Column: pnas.2404146121.sd04.xlsx-Sheet1-gene
Genes (362): OSR2, DNAJB4, ID1, TMEM107, CDKN1C, HERPUD1, ATOSA, PRR3, SAE1, TSC22D2, SRSF7, DDIT4, C12orf57, RRAD, STAT3, HSPB1, RSRC2, HSPA1B, DUSP1, MRTFA, CSRNP1, ERF, ZNF10, SAV1, PTMA, WDR74, PHLPP1, KLHL18, IFRD1, CUBN, PIK3R3, KLHL15, COQ10B, ID3, DIPK2A, YME1L1, INTS6, NOCT, RASL11A, SOX4, ARIH1, RALY, LRRC23, CYCS, RIPK1, CALM2, LONRF3, TXNDC11, WDFY2, TATDN3, FAM43A, RHOB, XBP1, HSPA8, GTF2B, ARL4A, SRSF2, SLC25A25, NXF1, EIF4A2, TMEM108, KLF9, EGR3, NFKBIZ, DYRK1A, PARP8, MEPCE, NCKAP5L, TLE4, JUNB, GADD45B, MAP1LC3B, POLR2A, TBC1D12, AGO3, UBE2S, PDK4, DEPP1, DLC1, PPP1R10, YPEL5, TBC1D16, HOOK2, SOCS1, CRY1, ID4, PER1, SNAI1, TOB1, NABP1, SGK1, YWHAZ, DDIT3, TSPYL2, RPS6KA5, TRIB1, PELI1, EGR1, ABI1, PPP1R15B, NASP, SEMA4A, HNRNPF, BAIAP2, CTR9, NR4A2, SAT1, YWHAQ, PLCG2, CDC42EP4, DDX5, CLIC4, ZNF460, PHF21A, EIF5, NFATC1, IER2, ASXL1, ARID4A, ODC1, RIGI, DDX3Y, TAMALIN, NDE1, EIF4A3, CFAP20, RERE, CREB1, SERTAD1, MAFB, BCL6, IER3, CITED2, BTG1, GTF2F1, FAM161B, NEU1, CCNL1, SLC38A2, TRA2A, ENSA, KCNE4, H3-3B, DDX3X, PDCD4, HSPH1, MID1IP1, PNRC1, SIK3, BHLHE40, BTG2, FSCN1, UBC, ERCC1, LDLR, CHD4, TNFAIP6, CD14, CHD2, DNAJC1, AFF4, SLC9A1, RELB, CEBPD, WSB1, TEX14, TMEM263, RGS16, IFI16, IER5, BAMBI, ABHD5, SPEN, ZNF24, TUBA1A, SELENOI, NFIL3, IQGAP1, RNF138, POLG2, NR4A1, TOM1, DNAJB1, H2AJ, ZNRF2, CCN2, NUFIP2, MED29, WHRN, PABPC1, ARMC5, ZFP36L1, REV3L, SESN1, ANKHD1, HSPA1A, IP6K2, ELL, SSBP2, BRMS1L, EIF1, RTN2, NAMPT, ING1, PLEKHG2, CCDC80, SLC12A2, IFFO2, NR2F2, LYRM1, ARID4B, NNMT, KLF2, ATF3, CRY2, YBX3, NSUN6, KLF4, UGP2, HMGCS1, PLCL1, SUPT5H, HDAC4, RGS3, XPR1, TCF7, JUN, ARF4, HSP90AA1, MCL1, CSKMT, GSK3B, CEBPA, DLX5, ABCA1, VCP, DNAJA1, HIPK3, IRF1, NMRK1, GLUD1, RASD1, NOP2, NAPA, TP53BP1, ZCCHC8, EBF3, BRD2, RNF10, SLC2A3, GADD45A, UBALD2, DRC8, ZNF821, CEBPB, NCOA1, HNRNPUL1, H2AC6, RND3, SQSTM1, PPM1N, NFATC2, UBAP1, TSC22D3, FOSB, GNG7, CROCC, SRSF3, NFAT5, TNFAIP3, RSRP1, FBXW7, ATF5, RPL22L1, BICRAL, OPA3, EFNA1, NCALD, QKI, MAPRE2, ID2, OAT, TUBB4B, GEM, CH25H, BAG3, CBX4, COPB2, RBM39, HAPSTR1, TIPARP, LMNA, HNRNPU, IER5L, PLK2, CDKN1A, TRA2B, H2AZ1, PCF11, HIPK1, TSTD2, BCLAF1, PHTF1, RBBP6, KLF10, CSRNP2, KMT2E, CCN1, HES1, RCOR1, PTCH2, MKNK2, JDP2, NFKBIA, MAGI3, PPP1R15A, SIRT1, CLK1, SPTAN1, USP54, ZFAND5, GCH1, CREM, EZH2, FUS, FBXO32, SLC25A33, PIM1, MIDEAS, ZFP36, PTGER4, UBB, VASP, SERTAD3, PPP1R2, SYN2, GADD45G, STX5, HEXIM1, C11orf96, MIDN, JUND, FBXO42, SOD2, ULK4, GNAI3, MYLIP, SPIDR, H1-2, OTUD1, RBM7, SOCS3, FBXO11, TAF1D, H2AX, FOS, DPH3, AMD1, GNAS, ZNF302, MT1M, GALM

Column: pnas.2404146121.sd05.xlsx-Sheet1-gene
Genes (613): FRZB, MGST1, BLOC1S1, RPL15, SFRP5, HEBP1, CHURC1, SERF2, PRDX5, CFL1, COA3, SEC61G, CHCHD10, TPM2, B2M, ATRAID, HSPE1, NDUFB10, NDUFA11, OAZ1, FIBP, PSMB10, ATP5F1B, ATP5F1C, HMGN2, RPL24, BLVRB, MYL6B, COPZ2, C1QBP, DSTN, NDUFAF3, RPS12, FCGRT, NDUFB4, SEC11A, FMO3, HCFC1R1, HLA-DPB1, LMAN2, TNFSF12, APOE, EDF1, KDELR2, ANAPC16, UQCRB, SUMO3, MXRA7, ATP5MF, RPS11, C19orf53, SELENOK, NICOL1, TMBIM6, MICOS13, BAD, RHOA, MT-CO1, UBA52, RPL14, CANX, S100B, GAPDH, RPL3, COPS9, CRABP1, RPS5, MYL6, NDUFA13, NENF, COX7A2, BRK1, EFEMP2, HSBP1, RPS27L, BEX3, SF3B6, CLU, ARLN, ATP5MG, ELOB, PHB2, COXFA4, COL1A2, TMEM176B, RPLP1, RPLP0, NDUFB11, CUTA, RPLP2, MAP2K2, EIF4EBP1, ZNF428, RPL35, TMSB4X, C7, TMEM256, UFC1, ARF5, PFDN5, LAMTOR1, NOP53, TMEM59, MRPL41, TMEM14B, EIF3L, CTSD, FTH1, FXYD5, RPL17, RPS10, MRPL20, CD74, CALM3, FKBP8, PGLS, RPS28, MICOS10, ANAPC11, APOC1, COX5B, EFEMP1, EIF3G, FKBP1A, TIMM8B, SERP1, NPC2, THOC7, FXYD1, NDUFA12, SH3BGRL, RPS23, GAS6, STUB1, NAA38, TXNL4A, SSR4, H3-3A, PRDX4, RPL22, RACK1, CALR, GMFG, C12orf75, PPP1R14B, RPL10, GPX4, TMED2, GTF2H5, CCT7, RPL28, NDUFS6, SSR2, RPL5, RPL39, CHMP3, NDUFB2, PDIA6, RPL8, NDUFB9, CD99, ETFB, RPS14, SLPI, PLAAT4, SDHD, ATP5PD, MRPS21, CXCL12, RPS7, SH3BGRL3, RPL13A, RPL11, POLE4, ERP29, RPL34, RPL9, HMGN3, CYP1B1, TSPAN4, LSM7, ATP5ME, NUCKS1, ALKBH7, EEF1G, CYBRD1, ASAH1, ATP5MC2, SNRPG, FBLN1, TUBB, OST4, METTL26, RPS19, RPS27, C1S, ATP5MC1, SKP1, NUCB1, JTB, UXT, CSTB, HDDC2, DYNLRB1, TIMP2, RTRAF, YBX1, GNPTG, TMEM35B, HLA-C, SNF8, HIGD2A, LUM, TMEM176A, ARL2, TRIR, BANF1, RPS15A, DCXR, EIF3F, RPL21, MDK, RPL37A, DNPH1, POLR2J, DBI, RPS26, TMEM98, ATP5PO, BST2, RPS19BP1, CARD16, NDUFS5, EEF1B2, SUMO2, ISCU, ST13, METTL9, RPS4Y1, IFI27, DAD1, ATOX1, DCTN3, RPL23, ADI1, BBLN, RPL36AL, ATP5MK, ATP5MC3, NUCB2, GNAI2, EEF2, BTF3, COMT, AURKAIP1, ESD, CRTAP, RPL19, NACA, COX4I1, VAMP5, C18orf32, RPS9, RPS6, PSMC5, NDUFA1, RRAS, RBIS, CNPY2, REXO2, SERPING1, PPIC, ENO1, UQCRH, PPDPF, FAM162A, TSPO, RPL32, RPL36, TMEM219, MT-ND2, ARHGDIB, GSTO1, UBB, SURF1, COX6A1, MT-CYB, TIMM13, PSMB3, GADD45GIP1, NDUFS7, TALDO1, ZNHIT1, NBDY, SEC61B, IFITM1, ARPC1A, C1orf122, MMP24OS, RPS2, ARPC3, RPS16, ATP5F1A, DCN, MT-CO3, VKORC1, RNF7, S100A13, ATP5IF1, RNASEK, MGST3, MIF, SRI, PSMA2, NME4, RPS3A, PSMB6, DGCR6L, PRDX6, RPL29, SGCB, HLA-DRB1, CHMP2A, HBB, S100A4, RABAC1, DRAP1, BGN, RPS17, EPHX1, RPL12, NDUFAB1, SELENOP, HINT1, DUT, CD81, LAPTM4A, CHMP5, RPL30, PSME1, RANBP1, AP2S1, UQCR11, RPL36A, GPX1, TLE5, CTSZ, MEA1, RBP1, CUEDC2, RPL27A, RARRES2, GUK1, RPS15, TIMP4, SUMO1, CFD, CSRP1, LSM4, SLC25A6, IGFBP7, OSTC, KRT10, ECH1, UBL5, UQCR10, THY1, BSG, TRAPPC5, SNRPD2, PPP1R14A, SOD1, IFITM2, SCP2, DPM3, RBX1, TPT1, POLR2L, NPM1, NDUFAF8, SELENOH, TRAPPC2L, KRTCAP2, ITM2C, ATP6V1F, SCPEP1, TMEM14C, SEC62, GZMK, TKT, ATP5MJ, CAPNS1, NDUFC2, COX7A2L, PPIA, MRPL51, HLA-DRA, BCAP31, GNAS, TOMM7, STMN1, MZT2A, TRAPPC1, CCNI, RPS13, VEGFB, ATP5PF, TRMT112, MYL12B, CHID1, RNASEH2C, NUDT1, NMB, CAVIN3, PRDX1, ST6GALNAC6, PTGDS, RPL4, PGRMC1, NDN, HSD17B10, RPL26, SSPN, NUPR1, SRP14, ABHD14B, TIMP1, IFITM3, FIS1, PHPT1, RPL23A, MOCS2, LGALS1, MMP2, C12orf57, PTMS, SNRPE, PHB1, ANP32B, SEM1, RPL18A, NME2, GHITM, MRPL54, PYURF, LAMTOR4, LAMTOR2, LDHB, COL3A1, MEST, RHOC, CYBA, LSM5, ACTB, EIF3E, NDUFC1, RPL41, APOD, P4HB, COX6C, CLIC1, ATP5F1D, ARL6IP4, RPL18, IGFBP4, S100A6, SERPINF1, RPS3, DDT, CYB5R3, SNX3, TOMM5, VPS28, RPL7, PEBP1, PSMB8, RPS8, PRDX2, LSM2, SSBP1, FTL, DDOST, ACTG1, GABARAP, MSRB2, CHCHD2, RPS24, MT-ATP6, SELENOM, NEDD8, ATP5F1E, PSMA7, TMEM258, FAU, EID1, RPSA, PPIB, RPL6, CDC42EP5, GTF2A2, HP, LY6E, RPL13, RPL38, GNG11, COX8A, COX6B1, NDUFB8, CTSF, GYPC, RPL31, FKBP9, RPL7A, SRM, GTF3A, WDR83OS, NDUFA3, ECRG4, RPS21, GABARAPL2, TPM4, POLR2I, CD63, SELENOW, ITGB2, SNU13, RPS20, C1R, DYNLL1, RPL10A, AAMDC, EEF1D, NDUFA2, TAGLN, MYL12A, GSTP1, GSN, ATP6V0E1, NDUFB1, COL14A1, RPS4X, LEPROT, MGP, SNRPD3, EIF4B, SNRPF, HLA-B, COX7B, RPS29, ROMO1, TMA7, MRPL33, BCL7C, CST3, RPS18, SRP9, UQCRQ, CALM1, TOMM6, NDUFB5, RNASE4, SMDT1, HMGN1, PFN1, ARPC1B, GCSH, PARK7, METRN, TMEM230, NDUFB7, NHP2, EEF1A1, ITM2B, MYL9, CDK2AP1, LSM3, RPL35A, MRPL52, COX7C, RPL27, ERH, FBN1, SRGN, GNG5, CD302, RPL37, TMSB10, RPS25, CLTA, SPCS1, SRSF9, TXN2, SNRPN, MZT2B, ATP6V1G1, HLA-DPA1, RPS27A, CYGB, COMMD6, SELENOF, EIF3K, MT-CO2, NSA2, AKR7A2, IGFBP2, HNRNPA1, S100A11, CYB5A, APRT, NDUFS8, IFI27L2, PLAC9, PSME2

Column: pnas.2404146121.sd06.xlsx-Sheet1-gene
Genes (890): IFITM3, FIGNL1, RGN, AJAP1, GALNT17, TRPC3, MFAP2, ADAM12, KLHL4, IL11, CRYGS, PVR, MAFF, LNX1, ITGA5, ITGA9, GARS1, B4GALNT1, BACH1, TRIM14, PLIN4, BICD1, PHKA1, TNFRSF14, INSRR, ERFE, CLSPN, CHRNE, ZC3H11B, SUSD2, PECAM1, PAPLN, GAS1, CLTCL1, ANGPT1, CRY1, RASL11A, OSR1, SMIM1, NQO1, ORC6, CEBPA, SLC16A2, NAV2, RTKN2, CDCP1, CRTAM, ITPRIPL1, FAM111B, CD4, SAMD11, HR, SLC7A1, NSD2, AKR1C2, KIF5B, RGS3, INPP5D, TFRC, GJB2, TPPP, HOXA11, APBB2, PKD2, KCNJ12, SPON1, HAPLN3, SMYD3, STAC2, GBP4, BMPR1B, SDC4, CAVIN4, CREB5, ACLY, CHADL, SERINC5, SNCAIP, ARL4A, FLG, SLC1A1, FDXR, RAB32, DCBLD2, SLC30A10, CCDC102B, HVCN1, SERPINB2, KRT17, B3GNT5, ZNF469, PLCL2, INHBE, GSTM4, PLPP3, ANKRD24, CTPS1, CNNM4, PDCD1LG2, CTH, CLDN23, ITGA2, CALD1, UNC5B, ODC1, AKAP12, ALDH2, GUCY1B1, FCMR, PDE1A, NPAS1, SMIM10L2A, PYCARD, KLF7, LGI4, DUSP8, IL11RA, FHOD3, SLC6A17, ANKRD35, CAMK1G, RAB26, CRISPLD2, SYT11, ADAMTS17, STAT5A, MET, MTHFD2, CDR2L, RBPMS2, PHOSPHO1, TTYH2, SLC25A35, GRID1, ESPNL, KLHL2, IRAK2, HSPB8, MLC1, SELENOP, SETD7, ANXA1, AVEN, IL15RA, CCN1, SLC2A9, RTL5, DPYSL3, ASNS, GSTM2, EIF4EBP3, TAGLN, DTL, FOXQ1, CD24, CCNE2, SKA1, ALDH3A1, IL3RA, FAM20A, SEPTIN4, BMPER, ANKRD1, ISYNA1, SARDH, GINS2, CEBPG, SSTR2, CACNA2D3, HRH2, EPHB6, CCIN, YARS1, CTRL, QPRT, STX12, S1PR1, KIRREL3, TAMALIN, FILIP1L, FZD6, CDC42EP2, TNFRSF12A, DDO, KAZN, CLIC4, RNF128, LIMD2, PTPRN2, GPR88, BCL2, PLPP1, C19orf38, DNAJB4, GIMAP2, PNP, DACT1, PRSS35, GPC4, WDR27, LHFPL2, SH2D3C, MSS51, ADM2, XPOT, MACIR, SMURF2, NOTCH2, FPR1, STK38L, ELOVL3, CLMP, ITPR3, RASL10B, SACK1G, PDLIM5, APOC1, KRT34, GALNT10, TVP23A, BAALC, S100B, DLG1, PTPRQ, SLC1A4, PSAT1, GALNT12, FGF16, MYBL2, MINAR1, MARCHF4, DGKI, APOE, EFR3A, SLC7A14, ROR2, FLI1, ADAM19, IQGAP3, MAMDC2, DAPK1, TRIB3, COQ8A, PLEKHA1, UBAC2, NRIP1, ARHGAP20, TRIM22, CBR3, SEMA6A, CFAP54, PPP2R5B, GASK1B, ABAT, NPW, STEAP4, FRMPD4, PRIM2, WSB2, ADAMTS6, BAMBI, VEGFC, EMID1, SERTAD4, IRF6, ATP13A3, KLF2, GOLM2, BEX1, TTLL7, SYNPO2, FOXF2, TMEM233, KRTAP1-5, AP1S3, SFRP2, FHIP1A, HOMER1, HMOX1, FHAD1, ANKRD13A, RAB3IP, DLX3, LHFPL6, APBB1IP, SLC22A3, SCG2, NTN4, GXYLT2, ETV5, CROCC2, ADGRG1, MYRF, ZNF365, CD86, TMEM204, RAB31, TRIB2, DBNDD2, STAR, IQCJ-SCHIP1, ST8SIA4, TSPAN32, KCNG1, EEPD1, ME2, DHRS3, ASIC3, MPP4, SPSB1, GCNT2, GABRR2, IGF2, CMKLR1, LY75, CENPU, JAK3, DRAXIN, IBSP, PSMD2, RELT, SMIM10L2B, ANXA2R, CYSLTR2, TMEM178A, FOXD1, LIPC, NTRK1, ZNF185, BCAT1, LURAP1L, HHIP, FAM124A, TRIO, GAB2, NEK7, DIAPH3, COL27A1, C6orf141, CPXM2, SOX17, TMEM217, RHOH, GRK5, FBN1, IFIT2, ESYT2, F2RL1, ANGPT2, GCNT3, CPA4, ACSM5, MEST, LRRTM2, LZTS3, SEMA7A, AP1AR, PLCL1, MTURN, MAP3K5, MLLT11, GDAP2, THSD4, BEND7, LRRC8A, E2F2, ZFPM2, SUPT3H, CNGA3, SLC38A1, IFITM2, CTSC, SACS, THBD, SPIRE1, IKZF2, RP2, LRP1B, MAMLD1, LRRFIP1, RASEF, PXDN, EML1, TMEM132D, TMEM43, MAP2K6, APOL4, MAN2A1, DKK1, PLPP4, SLC29A2, NCAPH, SHROOM3, MYCBPAP, CDCA7, COL21A1, MFSD6, ALX4, GLIS2, CDH4, SERPINI1, CCL26, PIK3CD, PACC1, HAS1, CLCN5, MELK, MLXIP, CKAP2L, SYT14, SPOCK3, ALDOC, POGLUT2, ABHD2, IGFBPL1, HOXA6, DNAJC22, MAOB, SPRY1, CCKAR, OXTR, NPC1, NTRK2, SKIL, MAPK10, GATA6, GALNT15, PERP, UCHL1, CASP1, BCAR3, MARK1, KIF23, MCFD2, CDR2, EDN1, SMAD6, YWHAH, FOSL1, SERPINA5, RCAN1, CARD16, MMP15, PHLDA2, NCAPG, RAB39B, BATF2, NKD2, RNF175, CTSS, SLC2A12, IGDCC4, RAPGEF2, DUSP5, PGF, VLDLR, NTM, LGR6, BAG2, NRIP2, USP31, PRSS23, FXYD2, ST6GAL1, PSD4, SGK1, RPS6KA6, TMC7, SEMA6D, DAXX, EPDR1, DRD2, HACD1, GPR39, PLPPR3, GLDN, HS3ST3A1, MMP14, DLX6, TMEM51, NT5DC3, NRG1, GXYLT1, IFITM1, ADAMTS16, SIX2, CALB2, CDH5, EPHB1, MCM10, FIBIN, SH2D5, COL9A2, FZD5, HSBP1L1, ALDH1B1, NIBAN1, ARHGAP4, FAM222A, SETBP1, F3, PLEKHA6, ZNF697, GJD3, TSLP, SLC27A3, RTN4, EYA1, DRD1, PLAUR, GPRC5A, TAS1R1, NFATC2, HEG1, ABCA13, ACER2, ENOX2, ME3, ZNF281, SPAG8, ADA, HERC5, CCN4, ADAMTS14, PSMA1, INSC, TMT1A, WFDC3, DTWD2, A2M, CACNA1G, PGM1, LRRC8C, NEK10, POSTN, NEFM, ROS1, SELENOI, OPRL1, RTP4, DDB2, C6orf132, TSPAN13, CLIP1, SLC44A3, C16orf54, LPXN, SH3GL3, AKR1C1, MTARC2, WNT7B, GUCY1A2, HHIPL2, MAFB, LSM11, HAAO, FAM43A, STXBP6, NLGN4X, PTCHD1, SHCBP1, OSBPL6, QPCT, ARSJ, NIPA1, SOCS2, ACAN, KCNK15, SLC25A19, NOXA1, FAT3, PYGM, ITGB1, CNN1, TPRG1, TINAGL1, RGMA, VCAM1, GNG7, TLE6, ARID5A, PLAAT4, FSTL1, TDO2, RUNX2, EMCN, RHOB, DLX5, SEMA3C, KRT19, MEDAG, MYC, SLC38A3, TSPAN9, ATP13A2, VSTM4, NPTXR, S1PR3, MICALL1, TMEM229B, TCEA3, CRACD, NRXN3, ENPP1, GPR137C, RAPH1, TGM2, AXL, CDH6, TNS3, SLC22A23, SEPTIN6, THRB, KCNB1, RASSF2, CHAC1, DDIT4L, INHBA, SLC4A7, IGFBP3, TES, GLIPR1, ACVRL1, MXD1, CCZ1B, CDK17, E2F1, TLCD2, USP53, BMAL2, KLHL41, NXPH2, DAPK2, ZGLP1, PAPPA2, RAB23, ERCC6L, ZBTB21, ACSF2, CNNM3, SCN4B, LRP8, PLXNA4, NLGN3, RECQL, ANKRD33, ADAMTS13, NCEH1, B3GLCT, ZFP36, PLAU, CD274, ARMH1, MYBPH, RGMB, CMBL, WARS1, GFPT2, CCN2, LSP1, CLN8, MSRB3, PBK, SVEP1, VAMP1, FAM78A, SLC7A5, PGM2L1, MYH9, DUSP16, HAS2, FAM117A, PHKG1, NHSL3, GALNT6, ALDH3A2, SELENBP1, NCR3LG1, TPM1, STAT4, SAMD4A, ENPP2, FRMD5, XYLT1, PLXDC1, UBA7, SYNC, BTN3A1, CSDC2, KCND1, ITGB2, SP7, SERPINE1, TSPAN11, CLSTN2, MYO5B, BATF, PIM1, GPRASP1, TTC34, ZNF296, RAD51, PTH1R, FAR2, ZFP36L2, ROM1, SYNJ2, IL19, SCIN, BAHCC1, BNC1, GBP1, ADSS1, C7, DBNDD1, CAMK1D, FAM91A1, FAT4, SIRPA, CALU, IL7, NYNRIN, PPFIA4, SPHK1, SMS, DSP, APOL3, LTBP1, PTGFR, HBEGF, IL21R, GDNF, CAV2, GFAP, EPHB2, ARL4C, DAAM1, KHDRBS3, GRB10, TSPAN15, TBX4, ALPL, TMEM130, HOXA10, RNASET2, ELFN1, SLC40A1, GSTM5, FGFR3, TMEM87A, IRF2, MMP16, RAB20, TMEM120B, RYBP, ZDHHC2, KBTBD8, MAOA, BGLAP, MPP2, MMP3, FAM219A, CTHRC1, CHMP2B, AMIGO2, KIF14, FOLR3, PSD3, TNFSF13B, MCHR1, MREG, UBR7, KATNAL2, CNN3, ZC3H12D, ZNF367, METRNL, ZBTB10, S100A2, LMAN1, CAMK2N2, FES, DHX58, PDE3B, CRISPLD1, CHSY3, MTFP1, NRN1, TPX2, DESI2, ATP2A2, LGR4, IL10, KRTAP2-3, GLIS3, CDH2, REEP6, CLDN4, SOCS3, HSPA13, BACH2, CLCA2, DOP1B, CDC25A, ISM1, ABHD14A-ACY1, ENTPD7, INAFM2, ELL3, PLD5, GALNT16, NTSR1, SERHL2, ZNF436, CHPF, CUBN, PLEKHA3, DUSP3, CDC45, CD55, PDE9A, PDXP, DENND2D, WWC3, SLC19A2, RAB3B, TMEM47, DENND2A, TNNT3, SLC35D1, GRB14, KLHL3, PFKP, CHRNB1, GCHFR, LOXL2, CD101, EPHX1, IL1A, SHB, ARSI, CDCA5, ITGA6, TP63, CPXM1, HDAC9, RILP, ORC1, MEGF10, CELF2, RTN4RL1, EFNB2, DLK1, TICRR, STRIP2, APLN, MAF, FJX1, CDC6, POLQ, CXCL16, MICAL2, ETV7, BMP8A, CHST1, RNF149, PLEKHS1, CX3CL1, GGT5, CCBE1, KRTAP1-1, RBBP8, AKR1C3, BMF, ITK, PRKN, INA, APOBEC3G, LOX, LBX2, TREM2, VMO1, CLHC1, CYP26B1, SEPTIN3, RGS4, MYBL1, KRT18, ATP8B4, SMIM3
